Paper: PMC10132139
Gene lists read by software from the paper's tables and supplementary files (Rummagene). Names were converted to human gene symbols, whatever the organism studied; row order is not kept.

Column: fpls-14-1049824.nxml--Unnamed_0
Caption: into seven grades, based on the amount of precipitation over a 24-hour period ( **Table 3**)  Grade of precipitation over a 24-hour periodG0G1G2G3G4G5G6
Genes (5): GPANK1, BAG6, C6orf47, CLIC1, PRB3
